Paper: PMC8461768 (part 3 of 3)
Gene lists read by software from the paper's tables and supplementary files (Rummagene). Names were converted to human gene symbols, whatever the organism studied; row order is not kept.

Column: oc1c00616_si_002.xlsx-competition_membrane_MDA-MB-231-Unnamed_2
Caption: oc1c00616_si_002.xlsx
Genes (540): ACACA, ACIN1, ACOT9, ACSL3, ACTA1, ACTB, ACTC1, ACTG1, ACTN1, ACTN4, AHNAK, AHSG, AIFM1, ALDH2, ALDH3A2, ALYREF, ANXA1, ANXA11, ANXA2, ANXA3, ANXA4, ANXA5, ANXA6, ANXA7, ARF1, ARF3, ARL6IP4, ATAD3A, ATAD3B, ATP1A1, ATP2A2, ATP2B1, ATP2B2, ATP2B3, ATP2B4, ATP5F1A, ATP5F1B, ATP5MK, ATP5PB, B2M, BAG2, BASP1, BCAP31, BCLAF1, BRIX1, BST2, C11orf98, CALR, CANX, CAV1, CAVIN1, CBX1, CBX3, CBX5, CCN1, CCT6A, CD44, CD63, CD99, CDC5L, CERS2, CFL1, CFL2, CHCHD3, CHMP4B, CHTOP, CKAP4, CLIC1, CLTC, COPB2, COX4I1, COXFA4, CPNE1, CTSD, CYB5B, CYB5R3, CYC1, CYCS, DCD, DDOST, DDX17, DDX18, DDX21, DDX23, DDX39A, DDX39B, DDX3X, DDX46, DDX5, DDX54, DECR1, DEK, DHX9, DKC1, DLD, DLST, DNTTIP2, DSG1, DSP, EBNA1BP2, EEF1A1, EEF2, EIF2S2, EIF3B, EIF3C, EIF3CL, EIF3H, EIF4A1, EIF4A3, EIF5B, ELAVL1, ELOVL1, ENDOD1, ENO1, EPHA2, EWSR1, EXOSC9, FADS1, FADS2, FAM120A, FBL, FLG2, FLNA, FLNB, FLNC, FTSJ3, FUS, GAPDH, GLUD1, GLUD2, GNAI2, GNAS, GNB1, GNB2, GNB4, GNG12, GNL3, GOLGA2, GPATCH4, GSN, GTPBP4, H1-0, H1-10, H1-2, H1-3, H1-4, H2AC11, H2AC12, H2AC14, H2AC18, H2AC20, H2AC7, H2AJ, H2AZ1, H2AZ2, H2BC11, H2BC12, H2BC12L, H2BC13, H2BC14, H2BC15, H2BC17, H2BC18, H2BC21, H2BC3, H2BC5, H2BC9, H3-3A, H3-4, H3-5, H3C1, H3C15, H4C1, HACD3, HADHA, HADHB, HBA1, HCCS, HDGFL2, HLA-A, HLA-B, HLA-C, HMGA1, HMGN1, HMGN2, HMOX2, HNRNPA0, HNRNPA1, HNRNPA2B1, HNRNPA3, HNRNPAB, HNRNPC, HNRNPD, HNRNPDL, HNRNPF, HNRNPH1, HNRNPH2, HNRNPH3, HNRNPK, HNRNPL, HNRNPM, HNRNPR, HNRNPU, HNRNPUL1, HP1BP3, HPCAL1, HRNR, HSD17B12, HSP90AA1, HSP90AB1, HSP90B1, HSPA1A, HSPA1B, HSPA1L, HSPA5, HSPA6, HSPA8, HSPA9, HSPD1, IFI16, IFITM1, IFITM2, IFITM3, ILF2, ILF3, IMMT, IMPDH2, ITGA3, ITGB4, JAGN1, KHSRP, KPNB1, KRI1, KRT1, KRT10, KRT13, KRT14, KRT16, KRT19, KRT2, KRT3, KRT5, KRT6A, KRT6B, KRT6C, KRT71, KRT72, KRT73, KRT74, KRT77, KRT78, KRT79, KRT9, LASP1, LDHA, LDHB, LETM1, LGALS1, LLPH, LMNA, LMNB1, LMNB2, LOC102724594, LSS, LUC7L2, LUC7L3, LYAR, MACROH2A1, MAOA, MAOB, MATR3, MBOAT7, MCCC1, MGST1, MLEC, MRPL20, MRPS14, MRTO4, MSN, MT-ATP6, MT-CO2, MTCH2, MTDH, MYBBP1A, MYH9, MYOF, NACA, NAP1L1, NAT10, NCEH1, NIBAN1, NIFK, NNT, NOL7, NOLC1, NONO, NOP2, NOP56, NOP58, NPM1, NPM3, NSDHL, NUCKS1, NUCLEOLIN, NUMA1, OAT, OCIAD2, OSBPL3, PABPC1, PARP1, PC, PCBP1, PCBP2, PCCA, PDAP1, PDCD6IP, PDIA3, PDIA4, PES1, PFN1, PGRMC1, PGRMC2, PHB1, PHB2, PKM, PLEC, PLP2, PNN, PODXL, PPIA, PPIB, PPIG, PRAF2, PRDX1, PRKDC, PRPF38B, PRPF40A, PRPF8, PRSS1, PRSS2, PRSS3, PSIP1, PSMC2, PSMC5, PTGES, PTGES2, PTPN1, RAB10, RAB18, RAB2A, RAB5C, RAB7A, RAC1, RAC2, RACK1, RALY, RAP1B, RBM14, RBM25, RBM34, RBM39, RBMS2, RBMX, RCN1, REEP5, RNH1, RNPS1, RPF2, RPL10, RPL10A, RPL11, RPL12, RPL13, RPL13A, RPL14, RPL15, RPL17, RPL18, RPL18A, RPL19, RPL21, RPL22, RPL23, RPL23A, RPL24, RPL26, RPL27, RPL27A, RPL28, RPL29, RPL3, RPL30, RPL31, RPL32, RPL34, RPL35, RPL35A, RPL36, RPL36A, RPL36AL, RPL37A, RPL39, RPL4, RPL5, RPL6, RPL7, RPL7A, RPL8, RPLP0, RPLP2, RPN1, RPN2, RPS11, RPS13, RPS14, RPS15A, RPS16, RPS17, RPS18, RPS19, RPS2, RPS23, RPS24, RPS25, RPS26, RPS27, RPS27A, RPS27L, RPS3, RPS3A, RPS4X, RPS6, RPS8, RPS9, RPSA, RRAS2, RRBP1, RRP1, RRP15, RRP9, RRS1, RSL1D1, RTN3, RTN4, S100A16, S100A4, S100A6, SAFB, SART1, SCAMP3, SCAMP4, SCCPDH, SCRN3, SDCBP, SEC62, SERBP1, SET, SF3B1, SF3B2, SFPQ, SFXN1, SFXN3, SLC16A3, SLC25A1, SLC25A11, SLC25A3, SLC25A5, SLC25A6, SLC2A1, SLC39A7, SLC3A2, SLC7A5, SND1, SNRNP200, SNRNP27, SNRNP70, SNRPD1, SNRPD3, SNRPE, SNRPF, SPTAN1, SPTBN1, SQOR, SRRM1, SRRM2, SRRT, SRSF1, SRSF10, SRSF2, SRSF3, SRSF4, SRSF5, SRSF6, SRSF7, SSR3, SSRP1, STOML2, STT3A, STT3B, SUB1, SUPT16H, SYNCRIP, SYNGR2, TCOF1, TEX264, TFRC, TGOLN2, THRAP3, TMED10, TMEM123, TMEM33, TMPO, TMX1, TOMM22, TOMM40, TOP1, TOP2A, TOR1AIP1, TRA2A, TRA2B, TUBA1B, TUBB, TUBB4B, U2AF1, UQCR10, UQCRC2, VAMP2, VAMP3, VAPA, VAT1, VCP, VDAC1, VDAC2, VDAC3, VIM, XRCC5, XRCC6, YBX1, YWHAB, YWHAZ
